Paper: PMC12147562
Gene lists read by software from the paper's tables and supplementary files (Rummagene). Names were converted to human gene symbols, whatever the organism studied; row order is not kept.

Column: evaf051.nxml-Table_1-Protein_name_H_sapiens
Genes (21): AKAP1 LBR OTUD4 RNF17 SETDB1 SGF29 SND1 STK31 TDRD1 TDRD10 TDRD12 TDRD15 TDRD3 TDRD5 TDRD6 TDRD7 TDRD9 TDRKH TP53BP1 UHRF1 ZGPAT
